Paper: PMC9393831
Source: Rummagene, which extracts columns of genes from supplementary tables. Genes are given as human symbols even where the study used another organism, and not in the table's order.

Column: nef-0146-0418-s01.docx-0-Gene_name
Caption: the eggNOG database (http://eggnogdb.embl.de). Sequences shown include human KLHL3 and its orthologs: Homo sapiens (NP_059**1**)  Supplementary data  Click here for additional data file
Genes (37): KLHL1 KLHL10 KLHL11 KLHL12 KLHL13 KLHL14 KLHL15 KLHL17 KLHL18 KLHL2 KLHL20 KLHL21 KLHL22 KLHL23 KLHL24 KLHL25 KLHL26 KLHL28 KLHL29 KLHL3 KLHL30 KLHL31 KLHL32 KLHL33 KLHL34 KLHL35 KLHL36 KLHL38 KLHL4 KLHL40 KLHL41 KLHL42 KLHL5 KLHL6 KLHL7 KLHL8 KLHL9
